Paper: PMC4647460 (part 3 of 3)
Gene lists read by software from the paper's tables and supplementary files (Rummagene). Names were converted to human gene symbols, whatever the organism studied; row order is not kept.

Column: supp_052969.115_Table_S3.xlsx-Table_S2F_stringent_unresponsiv-gene_symbol
Caption: Supplemental Material
Genes (237): ACADM, ADAM9, ADD1, ADSL, AGFG1, ANO6, AP1M1, AP2S1, API5, APPBP2, ARFGAP1, ARHGAP4, ARHGEF7, ARID4A, ARNT, ARPP21, ARV1, ASS1, ATM, ATP11B, ATP11C, ATP1B3, ATP2A2, ATP2B1, ATP2B4, BACC1, BAX, BBX, BNIP1, BNIP2, BZW2, CAD, CAMK2G, CAPZB, CASC3, CCDC66, CCNY, CDC14A, CDC7, CDK1, CDYL, CEP250, CHEK2, CHKA, CHTOP, CLTA, CLTB, CNPY3, COPS7B, CRCP, CTNNBL1, CUL2, CUX1, CYFIP2, CYSTM1, DDAH2, DDB2, DDX42, DMTF1, DNAJC8, DNMT3B, DYM, DYNC1I2, EIF2A, EIF4ENIF1, EIF4G1, EIF4H, ELP4, FAT1, FBXW11, FKBP5, FLI1, FLOT2, FPGS, FYN, G3BP2, GALNT10, GAPVD1, GATD3, GDI2, GIGYF2, GLE1, GLYR1, GOLM1, GOLM2, GOPC, GRIP1, GSE1, GTPBP10, GYG1, HDGF, HIPK3, HM13, HMMR, HNRNPA1, HNRNPDL, HNRNPK, IFT52, ILF3, IMPDH2, INTS10, ITSN2, JADE2, JMJD6, KAT7, KDM1A, KIF2A, KMT2E, KTN1, LAMTOR2, LCK, LDAF1, LMO4, LUC7L2, MACF1, MAP4, MARK2, MARK3, MBD1, MED15, MEF2A, MFF, MIER1, MLH1, MMS19, MNMIP1, MORF4L1, MRPS18A, MTMR3, MTO1, MVK, MYB, MYLIP, MYO18A, MYO9B, NAB2, NF2, NFIC, NFYC, NIPSNAP2, NRF1, NUP214, NUP35, ODR4, OSBPL9, PARP6, PBRM1, PCBP2, PCNX4, PFKFB3, PIGU, PKN2, PLAA, POLH, PPP4R2, PRCC, PRKAR1A, PRRC2B, PSMD12, QTRT2, RABGAP1L, RAD51B, RALGAPA1, RB1, RBM10, RBM18, RBM25, RBM26, REEP4, RETREG3, RICTOR, RNF185, RNF214, RO60, RPS6KB1, RSRC1, RSRC2, RTN3, SARNP, SCAI, SCP2, SDF4, SEC24C, SEC31A, SEMA4F, SENP1, SF1, SH3KBP1, SHC1, SHOC2, SLC25A17, SLC25A25, SLC35F6, SLC39A11, SLK, SMARCA4, SNAP23, STK35, STRN3, STX2, STXBP1, SUMF2, SYNJ2, TAF15, TAL1, TBC1D1, TCF7, TECR, TET2, TFDP1, THRAP3, TJP2, TNRC6A, TRA2A, TRAF6, TUT7, TXNL4A, TYMS, UBAP1, UBE2F, UBE2L3, UHMK1, UQCRB, USP37, UTP14A, VRK2, VTA1, WBP2, WDR26, WIPF2, YBX1, ZBTB40, ZFYVE16, ZFYVE27, ZNF263, ZNF384, ZNRF1

Column: supp_052969.115_Table_S3.xlsx-Table_S2F_stringent_unresponsiv-ENSEMBL_ID
Caption: Supplemental Material
Genes (237): ACADM, ADAM9, ADD1, ADSL, AGFG1, ANO6, AP1M1, AP2S1, API5, APPBP2, ARFGAP1, ARHGAP4, ARHGEF7, ARID4A, ARNT, ARPP21, ARV1, ASS1, ATM, ATP11B, ATP11C, ATP1B3, ATP2A2, ATP2B1, ATP2B4, BACC1, BAX, BBX, BNIP1, BNIP2, BZW2, CAD, CAMK2G, CAPZB, CASC3, CCDC66, CCNY, CDC14A, CDC7, CDK1, CDYL, CEP250, CHEK2, CHKA, CHTOP, CLTA, CLTB, CNPY3, COPS7B, CRCP, CTNNBL1, CUL2, CUX1, CYFIP2, CYSTM1, DDAH2, DDB2, DDX42, DMTF1, DNAJC8, DNMT3B, DYM, DYNC1I2, EIF2A, EIF4ENIF1, EIF4G1, EIF4H, ELP4, FAT1, FBXW11, FKBP5, FLI1, FLOT2, FPGS, FYN, G3BP2, GALNT10, GAPVD1, GDI2, GIGYF2, GLE1, GLYR1, GOLM1, GOLM2, GOPC, GRIP1, GSE1, GTPBP10, GYG1, HDGF, HIPK3, HM13, HMMR, HNRNPA1, HNRNPDL, HNRNPK, IFT52, ILF3, IMPDH2, INTS10, ITSN2, JADE2, JMJD6, JPT2, KAT7, KDM1A, KIF2A, KMT2E, KTN1, LAMTOR2, LCK, LDAF1, LMO4, LUC7L2, MACF1, MAP4, MARK2, MARK3, MARS1, MBD1, MED15, MEF2A, MFF, MIER1, MLH1, MMS19, MNMIP1, MORF4L1, MRPS18A, MTMR3, MTO1, MVK, MYB, MYLIP, MYO18A, MYO9B, NAB2, NF2, NFIC, NFYC, NIPSNAP2, NME2, NRF1, NUP214, NUP35, ODR4, OSBPL9, PARP6, PBRM1, PCNX4, PFKFB3, PIGU, PKN2, PLAA, POLH, PPP4R2, PRCC, PRKAR1A, PSMD12, QTRT2, RABGAP1L, RAD51B, RALGAPA1, RB1, RBM10, RBM14, RBM18, RBM25, RBM26, REEP4, RETREG3, RICTOR, RNF185, RNF214, RO60, RPS6KB1, RSRC1, RSRC2, RTN3, SCAI, SCP2, SDF4, SEC24C, SEC31A, SEMA4F, SENP1, SEPTIN6, SF1, SH3KBP1, SHC1, SHOC2, SLC25A17, SLC25A25, SLC35F6, SLC39A11, SLK, SMARCA4, SNAP23, STK35, STRN3, STX2, STXBP1, SUMF2, SYNJ2, TAL1, TBC1D1, TCF7, TECR, TET2, TFDP1, THRAP3, TJP2, TNRC6A, TRA2A, TRAF6, TUT7, TXNL4A, TYMS, UBAP1, UBE2F, UBE2L3, UHMK1, UQCRB, USP37, UTP14A, VRK2, VTA1, WBP2, WDR26, WIPF2, YBX1, ZBTB40, ZFYVE16, ZFYVE27, ZNF263, ZNF384, ZNRF1
